Paper: PMC13596775
Gene lists read by software from the paper's tables and supplementary files (Rummagene). Names were converted to human gene symbols, whatever the organism studied; row order is not kept.

Column: v1.xml-Table_13-Item3
Genes (8): NOD1, TLR4, TLR2, SELPLG, IFNA1, CD14, NOD2, MUC2
